Gene lists read by software from the paper's tables and supplementary files (Rummagene). Names were converted to human gene symbols, whatever the organism studied; row order is not kept.

Genes (2269): A2M, AAAS, AAK1, AAMP, AARS1, AARS2, AASDHPPT, ABCB7, ABCC4, ABCD3, ABCE1, ABCF1, ABCF2, ABCF3, ABHD10, ABHD11, ABHD12, ABHD14B, ABI3, ABLIM1, ACAA1, ACAA2, ACAD8, ACAD9, ACADM, ACADS, ACADSB, ACADVL, ACAT1, ACIN1, ACLY, ACO1, ACOT2, ACOT7, ACOT9, ACOX1, ACP1, ACP2, ACSL1, ACSL3, ACSL4, ACSS2, ACTA2, ACTB, ACTG1, ACTG2, ACTL6A, ACTN1, ACTN2, ACTN4, ACTR10, ACTR1A, ACTR1B, ACTR2, ACTR3, ACTR3B, ACY1, ACYP1, ADAM10, ADAM17, ADAR, ADD1, ADD3, ADH1A, ADH1B, ADH1C, ADH5, ADI1, ADK, ADNP, ADPGK, ADPRS, ADSL, ADSS2, AEBP1, AFAP1L2, AFDN, AFG2A, AFG3L2, AFM, AGK, AGL, AGPAT5, AGPS, AGRN, AGT, AHCY, AHCYL1, AHNAK, AHNAK2, AHSA1, AHSG, AIF1, AIFM1, AIP, AK1, AK2, AK3, AKAP12, AKAP13, AKAP8, AKAP8L, AKR1A1, AKR1B1, AKR1C1, AKR1C3, AKR7A2, AKT1, AKT2, ALAD, ALB, ALCAM, ALDH18A1, ALDH1A1, ALDH1A3, ALDH1B1, ALDH3A2, ALDH4A1, ALDH5A1, ALDH6A1, ALDH7A1, ALDH9A1, ALDOA, ALDOC, ALG2, ALG5, ALOX5, ALPL, AMBP, AMPD2, ANAPC7, ANK1, ANK3, ANKFY1, ANKS1A, ANP32B, ANP32E, ANXA1, ANXA11, ANXA2, ANXA3, ANXA6, ANXA7, AOC3, AP1B1, AP1G1, AP1M1, AP1M2, AP2A1, AP2A2, AP2B1, AP2M1, AP2S1, AP3B1, AP3D1, AP3M1, APEH, APEX1, API5, APIP, APOA1, APOA2, APOA4, APOB, APOC1, APOC3, APOD, APOE, APOH, APOL1, APOL2, APOOL, APP, APPL1, APPL2, APRT, ARCN1, ARF1, ARF3, ARF4, ARFGAP3, ARFGEF2, ARFIP1, ARHGAP1, ARHGAP17, ARHGAP18, ARHGAP5, ARHGDIA, ARHGDIB, ARHGEF1, ARHGEF2, ARHGEF6, ARHGEF7, ARID1A, ARIH1, ARL3, ARL6IP5, ARMC1, ARMC10, ARMCX3, ARPC1A, ARPC1B, ARPC2, ARPC4, ARPC5, ARPC5L, ARRB1, ASAH1, ASCC3, ASH2L, ASL, ASNS, ASPN, ASRGL1, ASS1, ATAD1, ATAD3A, ATAD3B, ATF7IP, ATG7, ATIC, ATOX1, ATP12A, ATP13A1, ATP1A1, ATP1A2, ATP1A3, ATP1A4, ATP2A1, ATP2A2, ATP2A3, ATP2B1, ATP2B3, ATP2B4, ATP4A, ATP5F1A, ATP5F1B, ATP5F1C, ATP5F1D, ATP5IF1, ATP5ME, ATP5MG, ATP5PB, ATP5PD, ATP5PF, ATP5PO, ATP6V0A1, ATP6V0D1, ATP6V1A, ATP6V1B1, ATP6V1B2, ATP6V1C1, ATP6V1E1, ATP6V1G1, ATP6V1H, ATPAF1, ATXN10, ATXN2L, AUP1, AZGP1, B2M, BAG2, BAG5, BAIAP2, BANF1, BAX, BAZ1B, BCAM, BCAP29, BCAP31, BCAT1, BCAT2, BCCIP, BCKDHA, BCKDHB, BCKDK, BCL2L1, BCL2L13, BCLAF1, BCS1L, BDH2, BGN, BIN1, BIN2, BIRC6, BKGD, BLMH, BLVRA, BOP1, BPHL, BPNT1, BRD2, BRD3, BRD4, BSDC1, BSG, BST1, BTF3, BTF3L4, BUB3, BUD31, BZW1, BZW2, C11orf58, C11orf68, C1QA, C1QB, C1QBP, C1QC, C1S, C2, C3, C6, C7, C8A, C8B, C8G, C9, CA1, CAB39, CAB39L, CACYBP, CAD, CADM1, CALD1, CALR, CALU, CAMK1D, CAMK2B, CAMK2D, CAMK2G, CAND1, CANX, CAP1, CAP2, CAPN1, CAPN2, CAPN5, CAPNS1, CAPRIN1, CAPS, CAPZA1, CAPZA2, CAPZB, CARHSP1, CARM1, CARS1, CARS2, CASK, CASP1, CASP3, CASP4, CASP6, CASP7, CAST, CAT, CBFB, CBR1, CBR3, CBR4, CBX1, CBX3, CBX5, CC2D1A, CCAR1, CCDC124, CCDC25, CCDC47, CCDC6, CCDC90B, CCDC91, CCS, CCT2, CCT3, CCT4, CCT5, CCT6A, CCT7, CCT8, CD109, CD14, CD151, CD163, CD2AP, CD2BP2, CD38, CD44, CD46, CD47, CD55, CD74, CD81, CD9, CDC23, CDC37, CDC42, CDC42BPA, CDC42BPB, CDC42EP4, CDC73, CDH1, CDH11, CDH2, CDH6, CDIPT, CDK2, CDK4, CDK5, CDK5RAP3, CDKN2AIP, CDS2, CDV3, CELSR2, CEP170, CERT1, CETN2, CFB, CFH, CFHR2, CFHR3, CFI, CFL1, CGGBP1, CGN, CHCHD2, CHCHD3, CHCHD6, CHD3, CHD4, CHERP, CHI3L1, CHID1, CHMP1B, CHMP2B, CHMP4A, CHMP4B, CHMP5, CHORDC1, CIAPIN1, CIB1, CISD1, CISD2, CKAP4, CKAP5, CKB, CKMT1A, CKMT2, CLASP1, CLASP2, CLDN3, CLEC3B, CLIC1, CLIC4, CLINT1, CLNS1A, CLPP, CLPTM1L, CLTA, CLTB, CLTC, CMAS, CNDP2, CNIH4, CNN1, CNN3, CNP, COG2, COG3, COG4, COG5, COL11A1, COL14A1, COL15A1, COL18A1, COL1A1, COL1A2, COL2A1, COL3A1, COL4A1, COL4A2, COL5A1, COL5A2, COL6A1, COL6A2, COL6A3, COL8A1, COPA, COPB1, COPB2, COPE, COPS2, COPS4, COPS5, COQ5, COQ6, COQ9, CORO1A, CORO1B, CORO1C, COX17, COX4I1, COX5B, COX6B1, COX6C, COX7A2, COX7C, COXFA4, CP, CPNE1, CPNE2, CPNE3, CPOX, CPSF1, CPSF2, CPSF3, CPT1A, CPT2, CPXM1, CRABP1, CRIP1, CRIP2, CRK, CRKL, CRMP1, CRNKL1, CRTAP, CRYAB, CRYL1, CRYZ, CS, CSDE1, CSE1L, CSK, CSNK1A1, CSNK1D, CSNK2A1, CSRP1, CSTB, CTBP1, CTBP2, CTNNA1, CTNNA2, CTNNB1, CTNNBL1, CTNND1, CTPS2, CTR9, CTSA, CTSB, CTSD, CTSG, CTSK, CTSS, CTTN, CUL1, CUL2, CUL3, CUL4A, CUL4B, CUL5, CUL7, CUTA, CXorf38, CYB5A, CYB5B, CYB5R1, CYB5R3, CYBB, CYC1, CYCS, CYP20A1, CYP51A1, CYRIA, CYRIB, DAB2, DAD1, DAG1, DAP3, DARS1, DARS2, DAXX, DBI, DBN1, DBNL, DBR1, DBT, DCAKD, DCK, DCN, DCPS, DCTD, DCTN1, DCTN3, DCTN6, DCUN1D1, DCXR, DDAH1, DDAH2, DDB1, DDOST, DDR1, DDX1, DDX17, DDX18, DDX19A, DDX19B, DDX21, DDX23, DDX24, DDX27, DDX3X, DDX42, DDX46, DDX47, DDX5, DDX50, DDX51, DDX52, DDX54, DDX56, DDX6, DECR1, DEF6, DEFA3, DENR, DERA, DES, DFFA, DHCR24, DHCR7, DHPS, DHRS1, DHRS4, DHRS7, DHTKD1, DHX15, DHX29, DHX36, DHX38, DHX9, DIABLO, DIAPH1, DKC1, DLAT, DLD, DLG1, DLGAP4, DLST, DNAAF5, DNAJA1, DNAJA2, DNAJA3, DNAJB1, DNAJB11, DNAJB6, DNAJC10, DNAJC11, DNAJC19, DNAJC3, DNAJC5, DNAJC7, DNAJC8, DNASE2, DNM1, DNM1L, DNM2, DNMT1, DNTTIP2, DOCK2, DOCK7, DOCK8, DPF2, DPM1, DPP3, DPP7, DPYSL2, DPYSL3, DRG1, DSC2, DSG2, DSP, DTNBP1, DTX3L, DTYMK, DUSP23, DUSP3, DUT, DYNC1H1, DYNC1LI1, DYNC1LI2, DYNLRB1, EBNA1BP2, ECH1, ECHDC1, ECHS1, ECM1, ECPAS, EDC3, EDC4, EDF1, EEA1, EEF1A1, EEF1B2, EEF1D, EEF1E1, EEF1G, EEF2, EEF2K, EEFSEC, EFEMP2, EFHD2, EFTUD2, EGLN1, EHD1, EHD2, EHD3, EHD4, EHHADH, EHMT2, EIF1AX, EIF1B, EIF2AK2, EIF2B1, EIF2B2, EIF2S1, EIF2S2, EIF2S3, EIF3A, EIF3B, EIF3D, EIF3E, EIF3F, EIF3G, EIF3H, EIF3J, EIF3M, EIF4A1, EIF4A2, EIF4B, EIF4E, EIF4G1, EIF4G2, EIF4H, EIF5, EIF5A, EIF5AL1, EIF5B, ELAVL1, ELMO2, ELMOD2, ELOA, ELOC, ELP1, ELP3, EMD, EMG1, EML2, EML3, EML4, ENAH, ENDOD1, ENO1, ENO2, ENOPH1, ENPP4, ENSA, ENY2, EPB41, EPB41L1, EPHX1, EPM2AIP1, EPRS1, EPS15, EPS15L1, EPS8L1, EPS8L2, ERBIN, ERGIC1, ERGIC2, ERGIC3, ERLIN1, ERLIN2, ERMP1, ERO1A, ERP29, ESD, ETF1, ETFA, ETFB, ETFDH, ETHE1, EVL, EVPL, EWSR1, EXOC4, EXOC7, EXOSC10, EXOSC9, F11R, F12, F13A1, F2, FABP3, FABP5, FAF1, FAH, FAHD1, FAHD2A, FAHD2B, FAM120A, FAM120C, FAM3C, FAM50A, FAP, FARP1, FARSA, FARSB, FASN, FASTKD4, FBL, FBLIM1, FBLN2, FBLN5, FBN1, FBN3, FBXO21, FBXO22, FCER1G, FCHO2, FCSK, FDFT1, FDPS, FDX1, FDXR, FECH, FEN1, FGA, FGB, FGG, FGL2, FGR, FH, FHL3, FIP1L1, FIS1, FKBP10, FKBP1A, FKBP2, FKBP3, FKBP4, FKBP7, FKBP8, FKBP9, FLAD1, FLII, FLNA, FLNB, FLNC, FLOT1, FLOT2, FMNL1, FMNL2, FMOD, FMR1, FN1, FN3KRP, FNBP1, FNBP1L, FNDC3A, FNDC3B, FNTA, FOLR1, FOLR2, FOXK1, FOXRED1, FRG1, FSCN1, FTH1, FTL, FTO, FTSJ3, FUBP1, FUBP3, FUCA1, FUCA2, FUS, FXR1, FXR2, FYCO1, FYTTD1, G3BP1, G3BP2, G6PD, GAA, GAK, GALE, GALK1, GALK2, GALM, GALNS, GALNT3, GALT, GAPDH, GAPVD1, GART, GATAD2A, GATAD2B, GATD3, GATM, GBA1, GBE1, GBF1, GBP1, GBP2, GBP4, GBP5, GCA, GCDH, GCLC, GCLM, GCN1, GCSH, GDAP1, GDI1, GDI2, GEMIN5, GET3, GFM1, GFPT1, GFUS, GGH, GGPS1, GIMAP4, GIPC1, GIT1, GIT2, GLA, GLB1, GLG1, GLO1, GLOD4, GLRX, GLRX3, GLRX5, GLTP, GLUD1, GLUD2, GLUL, GMDS, GMFB, GMFG, GMPPA, GMPPB, GMPR2, GMPS, GNA13, GNAI1, GNAI2, GNAI3, GNAS, GNB1, GNG12, GNL1, GNL2, GNL3, GNPAT, GNPDA1, GNPDA2, GNPNAT1, GNS, GOLGA2, GOLGA3, GOLGA5, GOLIM4, GOLM1, GOLPH3, GOLPH3L, GON7, GOPC, GOT1, GOT2, GPD1L, GPD2, GPI, GPS1, GPX1, GPX3, GPX4, GPX7, GRB2, GRB7, GRHPR, GRN, GRPEL1, GRSF1, GRWD1, GSDME, GSK3A, GSK3B, GSN, GSPT1, GSPT2, GSR, GSTA2, GSTK1, GSTM1, GSTM2, GSTM3, GSTM4, GSTO1, GSTP1, GSTZ1, GTF2B, GTF2E2, GTF2I, GTF3C3, GTF3C5, GTPBP1, GTPBP4, GUK1, GYG1, GYS1, H1-0, H1-1, H1-10, H1-2, H1-3, H1-4, H1-5, H1-6, H2AZ2, H3-3B, H3-4, H3C12, H4C16, H6PD, HACD3, HACL2, HADH, HADHA, HADHB, HAGH, HARS1, HARS2, HAT1, HBB, HBD, HBE1, HBS1L, HBZ, HCCS, HCFC1, HCK, HDAC1, HDAC2, HDGF, HDHD2, HDHD3, HDHD5, HDLBP, HEATR1, HEBP1, HEBP2, HERC4, HEXB, HEXIM1, HIBCH, HINT1, HINT2, HIP1, HK1, HK2, HKDC1, HLA-A, HLA-B, HLA-C, HLA-DPA1, HLA-DPB1, HLA-DRA, HLA-E, HLTF, HM13, HMBS, HMCN1, HMGA2, HMGB1, HMGB3, HMGCL, HMGCS1, HMGN2, HMGN3, HMGN4, HMOX2, HNRNPA0, HNRNPA1, HNRNPA2B1, HNRNPC, HNRNPL, HNRNPR, HNRNPU, HOOK1, HOOK3, HP, HP1BP3, HPF1, HPR, HPRT1, HPX, HSBP1, HSD17B10, HSD17B4, HSD17B8, HSDL2, HSP90AA1, HSP90AB1, HSP90B1, HSPA12A, HSPA14, HSPA1L, HSPA4, HSPA5, HSPA9, HSPB1, HSPBP1, HSPD1, HSPE1, HSPG2, HSPH1, HTATIP2, HTATSF1, HTRA2, HUWE1, HYOU1, IAH1, IARS1, IARS2, ICAM1, IDE, IDH1, IDH2, IDH3B, IDH3G, IFI35, IFIT1, IFIT2, IFIT3, IFIT5, IGF2BP1, IGF2BP2, IGF2R, IGFBP2, IK, IKBKB, ILF2, ILF3, ILK, ILKAP, IMMT, IMPA1, IMPDH2, INA, INPPL1, IPO4, IPO7, IPO8, IPO9, IQGAP1, IQGAP3, IRF2BP1, IRF2BP2, IRF9, ISCU, ISG15, ISOC1, ISOC2, ITCH, ITGA1, ITGA3, ITGAM, ITGAV, ITGAX, ITGB1, ITGB2, ITGB4, ITIH1, ITIH2, ITIH4, ITPA, ITPR2, ITPR3, IVD, JUP, KARS1, KCTD21, KGD4, KHDRBS1, KHSRP, KIAA1217, KIF11, KIF13B, KIF1A, KIF2A, KIF5B, KIFC1, KLC4, KLKB1, KNG1, KPNA1, KPNA2, KPNA4, KPNA5, KPNA6, KPNB1, KRAS, KRI1, KRT13, KRT14, KRT15, KRT16, KRT17, KRT18, KRT19, KRT23, KRT3, KRT4, KRT5, KRT6A, KRT7, KRT79, KRT8, KYAT3, L2HGDH, LACTB2, LAD1, LAMA3, LAMA5, LAMB2, LAMB3, LAMC1, LAMC2, LAMP1, LANCL1, LANCL2, LAP3, LARP1, LARS1, LARS2, LAS1L, LASP1, LBR, LCMT1, LCN2, LDHA, LDHB, LEMD2, LETM1, LGALS3, LGALS3BP, LGALS9, LHPP, LIG1, LIG3, LIMA1, LIMK2, LIN7C, LIPA, LLGL2, LMAN1, LMAN2, LMCD1, LMNA, LMNB1, LMNB2, LMO7, LNPEP, LNPK, LONP1, LPP, LPXN, LRATD2, LRBA, LRG1, LRP1, LRPAP1, LRRC47, LRRC57, LRRC59, LRRFIP1, LRRFIP2, LSM12, LSM14A, LSM14B, LSM7, LSR, LSS, LTA4H, LTBP1, LTBP3, LUC7L, LUM, LUZP1, LYAR, LYPLA1, LYPLA2, LZIC, LZTFL1, M6PR, MACF1, MACROD1, MACROH2A1, MACROH2A2, MAGED2, MAN2A1, MAN2C1, MAOA, MAOB, MAP1S, MAP2, MAP2K1, MAP2K2, MAP4, MAP7, MAP7D1, MAPK1, MAPK13, MAPK14, MAPK3, MAPRE1, MARCKS, MARCKSL1, MARK2, MARK3, MAT2A, MAT2B, MATR3, MBD1, MCAM, MCCC1, MCCC2, MCM2, MCM3, MCM4, MCM5, MCM6, MCM7, MCTS1, MDH1, MDH2, ME1, ME2, MEIS1, MELTF, MESD, METAP1, METAP2, METTL26, MFAP2, MFGE8, MFN1, MFN2, MIF, MINPP1, MIPEP, MKI67, MMP2, MMS19, MNDA, MON2, MOV10, MPHOSPH10, MPI, MPO, MPP7, MPST, MPV17, MRE11, MRPL1, MRPL11, MRPL12, MRPL15, MRPL18, MRPL19, MRPL24, MRPL37, MRPL39, MRPL41, MRPL45, MRPL47, MRPL49, MRPL50, MRPL9, MRPS15, MRPS22, MRPS23, MRPS25, MRPS31, MRPS35, MRPS5, MRPS7, MRTO4, MSH2, MSH6, MSI2, MSLN, MSN, MSRA, MSRB2, MT1E, MT1G, MT1H, MT1M, MT1X, MTA1, MTA2, MTA3, MTAP, MTCH2, MTDH, MTHFD1, MTHFD1L, MTM1, MTMR12, MTX1, MTX2, MUC1, MUC16, MVP, MX1, MYBBP1A, MYCBP, MYDGF, MYEF2, MYG1, MYH14, MYH9, MYL6, MYL6B, MYL9, MYO1A, MYO1B, MYO1C, MYO1D, MYO1E, MYO1F, MYO1G, MYO5B, MYO6, NADSYN1, NAGA, NAGK, NANS, NAP1L1, NAP1L4, NAPA, NAPG, NARS1, NARS2, NASP, NAT10, NAXE, NBEA, NBN, NCALD, NCBP1, NCDN, NCF1, NCF2, NCLN, NCOA5, NDRG1, NDRG3, NDUFA10, NDUFA12, NDUFA13, NDUFA5, NDUFA6, NDUFA7, NDUFA8, NDUFA9, NDUFAB1, NDUFB10, NDUFB4, NDUFB5, NDUFB7, NDUFB9, NDUFS1, NDUFS3, NDUFS4, NDUFS5, NDUFS8, NDUFV1, NDUFV2, NEK7, NEK9, NENF, NEO1, NF1, NF2, NFIA, NFIC, NFIX, NFKB2, NFS1, NFU1, NFYB, NHLRC2, NIBAN1, NIBAN2, NIF3L1, NIP7, NIPBL, NIPSNAP1, NIPSNAP2, NIT1, NIT2, NLN, NLRX1, NME1, NME3, NMI, NMT1, NNMT, NNT, NOC2L, NOC3L, NOL10, NOL11, NOL6, NOL9, NOLC1, NOMO1, NONO, NOSIP, NPC2, NPEPL1, NPEPPS, NPLOC4, NPM1, NRAS, NRDC, NSDHL, NSF, NSFL1C, NSMCE4A, NSUN2, NT5C, NT5C2, NT5DC1, NT5DC2, NUBPL, NUCB1, NUCKS1, NUCLEOLIN, NUDC, NUDCD1, NUDCD3, NUDT2, NUDT21, NUDT3, NUDT5, NUFIP2, NUMA1, NUMB, NUP107, NUP133, NUP153, NUP160, NUP205, NUP210, NUP35, NUP37, NUP98, NUTF2, NXF1, OAS1, OAS2, OAS3, OBSL1, OCIAD1, OCIAD2, OGA, OGDH, OGFR, OLA1, OPA1, OPA3, OPLAH, ORM1, ORM2, OS9, OSBP, OSBPL1A, OSGEP, OSTF1, OTUB1, OXSR1, P3H1, P3H3, P4HA1, P4HA2, P4HB, PA2G4, PABPC1, PABPC4, PABPN1, PACS1, PACSIN2, PAFAH1B1, PAFAH1B2, PAFAH1B3, PAICS, PAIP1, PAK1, PAK2, PAK4, PALM2AKAP2, PANK2, PANK4, PAPSS1, PARK7, PARL, PARN, PARP1, PARP10, PARP14, PARP9, PARVA, PAWR, PAX8, PAXX, PBX2, PBXIP1, PCBP1, PCCA, PCCB, PCDH1, PCID2, PCM1, PCNA, PCNP, PCYT1A, PCYT2, PDCD10, PDCD11, PDCD4, PDCD5, PDCD6, PDCD6IP, PDHA1, PDHB, PDIA3, PDIA4, PDIA6, PDK1, PDLIM5, PDLIM7, PDPR, PDS5A, PDS5B, PDXDC1, PDXK, PDZD11, PEBP1, PEF1, PEPD, PES1, PEX11B, PEX14, PFAS, PFDN5, PFDN6, PFKL, PFKM, PFKP, PFN1, PGAM1, PGD, PGK1, PGLS, PGLYRP2, PGM1, PGM2, PGM3, PGRMC1, PGRMC2, PHB1, PHF3, PHF5A, PHF6, PHGDH, PHIP, PHKB, PHLDB1, PHPT1, PI4KA, PICALM, PIGS, PIGT, PIN1, PIP4K2C, PIR, PITPNA, PITPNB, PKLR, PKN1, PKP2, PKP3, PLAA, PLCB3, PLD3, PLEK, PLOD1, PLOD3, PLS1, PLS3, PLTP, PLXDC2, PLXNB2, PMM2, PMPCA, PMPCB, PMVK, PNKP, PNN, PNPLA6, PNPO, PNPT1, PODXL, POFUT1, POGLUT3, POLB, POLD2, POLDIP3, POLR2A, POLR2B, POLR2H, POLR3A, PON1, POR, POSTN, PPA1, PPA2, PPAT, PPCS, PPFIBP1, PPFIBP2, PPIA, PPIB, PPIE, PPIF, PPIG, PPIL1, PPL, PPME1, PPOX, PPP1CA, PPP1CC, PPP1R12A, PPP1R7, PPP2R2A, PPP2R5A, PPP2R5D, PPP4C, PPP4R1, PPP4R2, PPP4R3B, PPP5C, PPT1, PRCP, PRDX1, PRDX3, PRDX4, PREP, PRKAA1, PRKACB, PRKAG1, PRKAR2A, PRKCD, PRKCSH, PRKD2, PRKRA, PRMT1, PRMT5, PRP4K, PRPF4, PRPF40A, PRPF6, PRPF8, PRPS1, PRPS1L1, PRPS2, PRRC1, PRTN3, PRUNE1, PSIP1, PSMA1, PSMA3, PSMA5, PSMA7, PSMB10, PSMB4, PSMB5, PSMB6, PSMB7, PSMB8, PSMB9, PSMC1, PSMC2, PSMC3, PSMC5, PSMD1, PSMD10, PSMD13, PSMD14, PSMD2, PSMD4, PSMD5, PSMD6, PSMD9, PSME1, PSME3, PTBP1, PTGES2, PTGES3, PTGFRN, PTK2, PTMA, PTMS, PTP4A2, PTPN1, PTPN11, PTPN12, PTPN23, PTPN6, PTPRF, PTRH2, PUF60, PUM1, PUM2, PUM3, PURA, PURB, PUS7, PWP1, PWP2, PXN, PYCARD, PYCR1, PYCR3, PYGB, PYHIN1, PZP, QDPR, QKI, QNG1, QRICH1, RAB11A, RAB11B, RAB12, RAB14, RAB18, RAB22A, RAB23, RAB2A, RAB2B, RAB31, RAB34, RAB35, RAB3D, RAB3GAP1, RAB4A, RAB6A, RAB7A, RAB9A, RABGAP1, RABGGTA, RAC2, RAD21, RAD23A, RAD23B, RAD50, RAI14, RALY, RAN, RANBP1, RANBP2, RANBP3, RANBP6, RAP1A, RAP1B, RAP1GDS1, RAP2A, RAP2C, RAVER1, RB1, RBBP7, RBBP9, RBM10, RBM12, RBM14, RBM17, RBM25, RBM26, RBM28, RBM34, RBM39, RBM4, RBM42, RBM6, RBMX, RCC1, RCC2, RCOR1, RDH11, RDH13, RDH14, RDX, RECQL, REEP5, RELA, RELCH, RER1, RFC2, RFC3, RFC4, RFC5, RHEB, RHOA, RHOC, RHPN2, RIC8A, RIF1, RIGI, RING1, RIOX2, RNF20, RNF214, RNH1, RNMT, RO60, ROCK1, RPA1, RPA2, RPE, RPL10A, RPL12, RPL13, RPL13A, RPL14, RPL18, RPL22, RPL23A, RPL26, RPL26L1, RPL27A, RPL28, RPL4, RPL6, RPL7A, RPL7L1, RPLP0, RPLP2, RPN1, RPN2, RPS11, RPS13, RPS19, RPS2, RPS27, RPS27L, RPS3A, RPS4X, RPS4Y1, RPS6KA1, RPS6KA3, RPSA, RRAGA, RRAGB, RRAS, RRM1, RRM2B, RRP1, RRP1B, RRP9, RSL1D1, RTF1, RTRAF, RUFY1, RUSF1, RUVBL1, RUVBL2, S100A1, S100A10, S100A11, S100A13, S100A14, S100A16, S100A2, S100A6, S100A8, S100A9, SAA4, SACM1L, SAE1, SAFB2, SAMD9, SAMD9L, SAMM50, SAP30BP, SARS2, SCAMP1, SCARB2, SCCPDH, SCFD1, SCO2, SCP2, SCRIB, SCYL1, SCYL2, SDAD1, SDF2L1, SDHA, SDHB, SDHC, SEC16A, SEC23A, SEC23B, SEC23IP, SEC24B, SEC24C, SEC31A, SEC61A1, SEC61A2, SEC61B, SEL1L, SELENOH, SEPTIN10, SEPTIN6, SERBP1, SERPINA4, SERPINA6, SERPINB1, SERPINB8, SERPIND1, SERPINF2, SET, SF1, SF3B3, SF3B5, SFN, SFPQ, SFXN1, SGPL1, SGTA, SH3BGRL, SH3BP1, SH3GLB1, SHMT2, SIL1, SIN3A, SKIC2, SLC12A2, SLC1A5, SLC25A1, SLC25A10, SLC25A11, SLC25A12, SLC25A13, SLC25A22, SLC25A24, SLC25A5, SLC29A1, SLC30A9, SLC33A1, SLC34A2, SLC39A14, SLC3A2, SLC44A2, SLC4A2, SLK, SLTM, SMARCB1, SMARCC1, SMARCC2, SMARCD1, SMC1A, SMC2, SMC3, SMC4, SMCHD1, SMN1, SMNDC1, SMYD5, SNAP23, SNAP29, SND1, SNRPA1, SNU13, SNX1, SNX12, SNX2, SNX3, SNX4, SNX5, SNX9, SOD1, SON, SORBS2, SORD, SORL1, SORT1, SPAG9, SPARC, SPCS3, SPG21, SPG7, SPINT1, SPINT2, SPTAN1, SPTBN4, SPTLC1, SQSTM1, SRP14, SRP19, SRP68, SRP72, SRP9, SRPRA, SRRM2, SSB, SSBP1, SSH3, SSR1, ST13, STAG2, STAT2, STAT3, STAU1, STIP1, STK24, STK3, STK4, STMN1, STRAP, STT3A, STX7, STXBP2, STXBP3, SUB1, SUCLA2, SUGT1, SULT1A1, SUMF2, SUPT16H, SUPT5H, SURF4, SUSD2, SWAP70, SYK, SYNE2, SYNPO, TAGLN3, TAOK3, TARDBP, TARS1, TARS2, TBC1D10B, TBC1D15, TBC1D5, TBCA, TBCB, TBL3, TCEA1, TCOF1, TCP1, TF, TFAM, TFG, TGFBI, THBS1, THBS2, THNSL1, THOC1, THOC2, THOC6, THOP1, THRAP3, THUMPD1, THYN1, TIGAR, TIMCC, TIMM44, TIMM50, TIMP2, TIPRL, TJP1, TKFC, TKT, TLN1, TLN2, TMCO1, TMED4, TMED7, TMEM109, TMEM43, TMEM87A, TMPO, TMT1B, TNFAIP2, TNPO1, TNPO3, TOMM22, TOMM34, TOMM40, TOP1, TOP2A, TPD52, TPI1, TPR, TPT1, TRAM1, TRIM21, TRIM25, TRIM28, TRIM33, TRIM47, TRIP13, TRIP6, TRIR, TRMT6, TSFM, TSPO, TTC1, TUBA1B, TUBA1C, TUBA8, TUBB, TUBB2A, TUBB2B, TUBB6, TUBB8, TUBG1, TXLNA, TXNL1, UBE2D2, UBE2H, UBE2I, UBE2L3, UBE2N, UBE2V2, UBE4A, UBFD1, UBL4A, UCHL1, UGP2, UPF2, USP10, USP14, USP5, USP7, UTP4, VPS11, VPS29, VPS50, VTA1, WARS2, WASHC5, WBP11, WNK1
Column: 10.1074_M116.060301_mcp.M116.060301-3.xlsx-Table_S8-Table_S8_Ovarian_Cancer_mRNA_co-expression_network
Caption: Supplemental Data

Paper: PMC5217778 (part 1 of 4)
